Paper: PMC5305174
Source: Rummagene, which extracts columns of genes from supplementary tables. Genes are given as human symbols even where the study used another organism, and not in the table's order.

Column: nihms825711.nxml--Gene_symbol
Caption: a phenotypic impact (disease risk); a subset of these ARE-altering SNVs are outlined in **Table 2**  Disease-associated, ARE-disrupting single nucleotide variantsSummary of significant SNVs identified in [52]. SNVs represented are those falling within 2 base pairs of an ARE containing the GCnnnnTCA core sequence, and with a position weight matrix (PWM) match score >10. For the ARE Sequences column, SNVs are underlined and highlighted in red/blue – the variant that generates a stronger PWM match is highlighted red, and the weaker PWM match is highlighted blue. Allele frequency data are from the 1000 Genomes ProjectMAPTCRHR1-IT1RNF186PLEKTEX14YBEY
Genes (39): ALDH3A1 PGD TKT G6PD IDH1 ZNF746 FECH ABCC3 SLC12A8 PRDX1 TALDO1 ADAM17 GCLC SRXN1 TLK1 ADH7 SLC3A2 FTH1 PRDX6 AKR1C1 OSGIN1 TXN EPHX1 PTGR1 ABHD4 ABCC1 COA6 PIR GCLM ME1 ABCB6 KEAP1 GSR CBR1 TXNRD1 NQO1 GPX2 TMTC3 SLC7A11

Column: nihms825711.nxml--Nearest_gene
Genes (5): TEX14 PLEK MAPT YBEY RNF186
